Paper: PMC7379499
Gene lists read by software from the paper's tables and supplementary files (Rummagene). Names were converted to human gene symbols, whatever the organism studied; row order is not kept.

Column: EXD-28-1164-s002.docx-0-Gene
Caption: Click here for additional data file
Genes (17): ABCA12 ALOX12B ALOXE3 CCL20 CD36 CERS3 CYP4F22 ELOVL4 FABP5 IL36G LIPN NIPAL4 PNPLA1 RPL19 S100A7 SDR9C7 SLC27A4
